Paper: PMC8748822
Gene lists read by software from the paper's tables and supplementary files (Rummagene). Names were converted to human gene symbols, whatever the organism studied; row order is not kept.

Column: 41467_2021_27650_MOESM5_ESM.xlsx-Fig_5d-Fig5d
Genes (303): ABTB1, ABTB2, ACKR3, ACSL3, ADAMTS1, ADAMTS15, ADAMTS4, ADAMTS6, ADAMTSL4, ADGRD1, ADGRG1, ADGRG2, ADGRG3, AKNA, ALPI, ALPK2, ALPP, AMOTL2, ANKRD13C, ANO2, ANXA1, ANXA2, ANXA3, AP2A1, AP5B1, ARFGAP3, ARG2, ARHGAP42, ARHGDIB, ARNT2, ATP10D, ATP6V0A4, AXL, BCL3, BICC1, BMP2K, BMPER, BRIP1, C1QTNF1, C5orf34, C9, C9orf152, CARD14, CARNMT1, CCDC177, CCDC91, CCNF, CEBPD, CEMIP, CEMIP2, CFAP57, CFB, CHD1, CHRDL2, CHST11, CHST15, CIMAP1B, CLDN12, CMIP, CPA4, CPM, CREBBP, CREM, CRISPLD2, CRTC3, CSF1R, CSRNP1, CTH, CTIF, CTSS, CUL4A, CXXC1, CYP19A1, DAAM1, DAB2, DHRS2, DKK1, DNAJC12, DOCK11, DUSP1, DUSP4, DUSP5, DUSP8, E2F7, ECM1, EFNA1, EFNB1, EHD2, EHHADH, EML4, EPGN, EPHA2, EPPK1, ERFE, ESR1, ETV4, ETV5, FAAH2, FAM124A, FAM167B, FEZ2, FHIP1A, FLVCR2, FOLR1, FRMD6, GADD45B, GDF15, GFPT2, GJB3, GLCCI1, GPM6B, GSDME, HDC, HEG1, HERC5, HK1, HKDC1, HRH1, HSPA2, IFI16, IGF1R, IGFBP3, IL18R1, IL1R1, IL20RB, IL33R, IL6ST, ING1, INPPL1, INSR, ISG20, ITGA1, ITGA2, ITGB8, KIAA1671, KIF11, KIF26A, KLC3, KLHDC7B, KRT16, KRT17, KRT80, KYNU, LATS2, LIFR, LIMS2, LIPH, LPAR5, LYPD3, MAFF, MALSU1, MCAM, MCF2L, MCTP2, MDFI, MEIS3, MGLL, MIDN, MISP, MITF, MORC2, MTUS1, MUC13, MYO1A, MYO1E, MYOCD, MYOM1, NAV2, NBN, NCOA7, NRP2, NT5E, NTRK1, OLFM1, OSMR, OTUD1, OTUD7A, P4HA3, PALM2AKAP2, PALMD, PAPPA, PCDH1, PCDH7, PCID2, PDIK1L, PDP1, PDZK1IP1, PER1, PGBD5, PGM2L1, PHF10, PHLDA1, PHLDB3, PIGZ, PIK3CD, PITPNC1, PKIG, PLEKHA6, PLEKHG2, PLPP3, PPEF1, PPP1R3B, PRG4, PROSER2, PRSS36, PRSS8, PTGFRN, PTPRH, RAB27B, RAB3IL1, RAET1E, RAPGEF4, RASSF5, RECK, RELB, RELL2, REPS2, RGS2, RHEBL1, RHOQ, RILP, RIN1, RNF125, RNF150, RRAGC, RTN4RL2, S100P, SACK1A, SARM1, SAT1, SDC1, SDR16C5, SECTM1, SELENOP, SEMA4C, SERPINB8, SERPING1, SH2D2A, SH2D4A, SH3PXD2B, SIRT1, SKA1, SKA3, SLC20A1, SLC22A5, SLC26A2, SLC27A2, SLC6A17, SLC7A8, SMOX, SNAI1, SOCS3, SPDL1, SPINK4, SPRY2, SPRY4, SPTB, SSH2, ST14, STAT5B, STEAP4, STK17A, STRIP2, SYNJ2, SYNPO, TAC3, TARS3, TBC1D2, TCIM, TEX14, TEX19, TFF1, TFRC, TINAGL1, TMC5, TMC7, TMEM131L, TMTC3, TNFAIP1, TNFRSF11A, TNFSF10, TNRC6C, TNS4, TNXB, TPPP, TRIB1, TTC14, TYMP, TYW2, UBE2S, UGCG, USP2, VASN, VAV1, VEPH1, VPS33A, VSIG10L2, VSIR, VTN, WDR62, WFDC1, XPR1, ZFP36
